Paper: PMC12515935
Gene lists read by software from the paper's tables and supplementary files (Rummagene). Names were converted to human gene symbols, whatever the organism studied; row order is not kept.

Column: Table1.xlsx-Sheet1-Gene
Genes (31): XDH, ESR2, MMP2, MET, AKT1, MMP13, ALK, CXCR1, AHR, TERT, GSK3B, PTPRS, CFTR, APEX1, EGFR, SRC, MMP3, INSR, MMP12, ABCG2, MYLK, GPR35, CDK6, NOX4, CDK2, PYGL, IGF1R, ESR1, MMP9, PARP1, SYK
